Paper: PMC9873745
Gene lists read by software from the paper's tables and supplementary files (Rummagene). Names were converted to human gene symbols, whatever the organism studied; row order is not kept.

Column: 11259_2022_Article_9945.nxml--Relative_expression
Caption: IL-6, LOX, GPX2, NQ01 and CLDND1 were not affected by phytogenic dietary treatments (Table **7**)  Duodenum expression of the main genes related to the intestinal integrity, inflammation and health of weaned piglets fed experimental diets on day 7 post-challengePHY1 (n = 4)medianIL-6IL-10COX1COX2LOXGPX2NQ01CLDND1OCLN
Genes (8): IL10 MT-CO1 MT-CO2 OCLN LOX CLDND1 GPX2 IL6
